Source: Rummagene, which extracts columns of genes from supplementary tables. Genes are given as human symbols even where the study used another organism, and not in the table's order.

Genes (194): ALPP, TNFRSF18, XAB2, PASK, FFAR2, IFIT3, RAB5A, GIMAP1, TBCB, IMPDH2, ADRA2B, DEFA4, CRTC2, SELENBP1, TXNIP, H2BC6, GNLY, PPIE, CLNS1A, ARFRP1, G0S2, H2BC5, SLC33A2, GPC2, ZCCHC8, TRABD2A, AQP9, BPI, CEP55, FXR1, APOBEC3G, RAB10, MBTD1, S100A12, GBP1, DCK, MMP25, CD83, SLC19A2, STX11, RNF220, DENND3, SCO2, TMEM176B, CD1C, H2BC10, MRPS27, SAMD15, LTB, KYNU, KXD1, SERPINA10, LMOD3, IGFBPL1, HSF4, IL1RN, TIMM23, BNIP3L, TNFRSF4, METTL5, CXCL8, NPIPB15, DOLK, COXFA4L3, PGAM1, DCP1A, HBD, HNMT, TCN1, NFKBIE, EIF3H, STAT1, MTMR11, GIMAP4, PRELID1, GZMB, NOL3, SLC4A1, ANKRD36B, TICAM1, RAB35, CLEC7A, CAMP, S100A9, EIF2D, CXCR2, AHSP, WBP11, DLGAP5, LRRFIP1, MT1F, GIMAP6, MOB4, FBXO28, SPRR1A, RPL7, TSPAN32, MAGOHB, C5AR1, ELANE, NDUFB5, NPTN, DOCK8, SLC5A8, ALG3, IST1, SEMA4A, NUDCD2, USP49, TIMM23B, SIRPA, BCKDK, TMEM176A, EOLA1, EOLA2, NPIPB13, CA4, AQP3, LCN2, AK2, HLA-DPA1, CD79B, CD3D, ANKRD36, HPS6, PTCD2, H2BC4, ATP6V1B2, ACBD3, CCL3L3, FAM209A, MFSD1, ARMC1, ANAPC13, MYC, DRAP1, PLAU, CLDND1, GZMH, NPIPB5, JADE2, ADSS2, C11orf21, SNX22, ZDHHC11, PPP1R15A, DUSP10, GIMAP2, DUSP23, MT1X, ZNF830, SLC25A24, TBC1D32, ADGRG3, OSGIN2, FAM170B, H2AC19, MBD4, ANAPC16, CD3G, HMGN1, CMTM2, FCER1A, CD79A, H3C10, TYMP, CCDC59, DUSP2, EEF1D, H1-4, CHCHD3, NFYC, COBLL1, GAL3ST4, GCAT, RTBDN, ARID4B, TSR3, CLDN20, BLZF1, FCN1, GP9, TUBB1, CA1, NPIPB2, IFIT2, PGLS, NKG7, H4C1, ALAS2, TGFBR2, IRAK3, PGAM4, CCL3
Column: pone.0274463.s019.xlsx-NetworkLinks-SourceGene
Caption: in at least 75 of 100 networks at a link q-value cutoff of 0.01 (**S7 Table**)  Network connectivity table.(XLSX)  Click here for additional data file

Genes (218): SHROOM4, TNFRSF18, CD1C, DEFA4, TUBB1, TXNIP, H1-4, EOLA2, ELANE, FUT4, ANKRD36B, VCP, RSRC2, TGFBR2, TIMM23, MS4A3, MRPS21, CD19, AP1G1, H1-0, CA1, DOLK, QRFPR, GIMAP7, LRRC25, FAM209B, HNMT, MAGOHB, PCMT1, HLA-DPB1, MT1X, FGFBP2, H2BC5, GP9, NOP14, SPRR1A, CD24, NDUFB5, ANKRD36, JDP2, S100A12, ADI1, MRPL13, NPIPB2, EOLA1, LYZ, ALG3, CD3D, AIDA, SEMA3E, ZFP36, OASL, CAVIN2, STAT1, H2BC10, CD79A, ATP6V1B2, FAM170B, ZRANB1, MMP25, AHSP, CCL3, CAMP, PPP1R15A, MOB4, G0S2, NFKBIA, CTSG, PRRG4, DRAP1, TNNI2, GBP1, H2AC19, ADRA2B, CLDN20, MTERF3, EIF2D, CCL5, GPC2, SAMD15, FFAR2, ALPP, TMEM176B, PPP1R16B, H2BC6, NPTN, RAB5A, CD79B, APOBEC3F, PLEK, IFIT1, CXCL8, H4C6, CEP55, PRELID1, SLC19A2, GIMAP6, TYMP, RTBDN, MMP9, GOLGA8S, SLC4A1, GIMAP1, NFKBIE, CXCR2, DLGAP5, PGAM4, BLZF1, ACBD3, CA4, IFIT3, KLF6, PLAU, FARSA, TMEM176A, IGFBPL1, H2BC4, NSMCE3, RWDD1, ALDOB, PIGX, GOLGA2, THEMIS2, TMEM160, S100A9, FPR1, BNIP3L, AKAP8, NPIPB15, ITPK1, JUNB, GNLY, TMEM222, EEF1D, METTL5, HBD, LAP3, IFIT2, NOL3, SERPINA10, SLC2A5, IL32, MRPS27, MT1F, RIOX1, MPO, ANAPC13, LRRFIP1, TSPAN32, THEM6, NUDCD2, GAL3ST4, KYNU, EIF3H, MFSD1, RNF144B, IL1RN, AQP3, CDA, FCAR, LILRB4, HYKK, HSF4, SLC5A8, RNF220, PUM2, USP49, CMTM2, CD3G, C11orf21, GZMB, ADGRG3, SELL, NPIPB13, SNX22, ATP5MG, FOSB, TNFRSF4, PASK, CLDND1, COXFA4L3, ZNF830, SELENBP1, CFD, H2AC6, TICAM1, ADCK2, ZDHHC11, CCL3L3, ANXA3, SCO2, LCN2, LMOD3, ATG2A, MRPL41, CSRNP1, KXD1, BCKDK, H2BC15, UQCRB, NPIPB5, FBXO28, FCER1A, TRABD2A, FAM149B1, MYC, CLNS1A, GIMAP4, GIMAP2, MBTD1, PGAM1, TIMM23B, STRAP, KCNIP3, COA8, JADE2, SLC25A24, HBM
Column: pone.0274463.s019.xlsx-NetworkLinks-TargetGene
Caption: in at least 75 of 100 networks at a link q-value cutoff of 0.01 (**S7 Table**)  Network connectivity table.(XLSX)  Click here for additional data file

Paper: PMC9491575
